Paper: PMC11531968
Source: Rummagene, which extracts columns of genes from supplementary tables. Genes are given as human symbols even where the study used another organism, and not in the table's order.

Column: CAS-115-3622-s009.xlsx-Supplementary_table2-Table_S2_Assay_IDs_for_TaqMan_probes
Genes (6): GPX1, GCLM, TPI1, GAPDH, PGM1, SHMT2

Column: CAS-115-3622-s001.xlsx-Supplementary_table3-Unnamed_1
Genes (1155): RAB1B, EIF5, MYL6, EIF3G, CD81, TRIM28, SSB, G3BP2, ACAA2, TRAP1, PSME2, LUC7L3, ABCE1, ACO2, AGRN, AKR1B1, PYCR2, F13A1, HNRNPD, DYNLRB1, CTBP1, PSMA2, RPL11, UBA2, SPRYD4, PTGES3, LTA4H, MOV10, SLC25A10, RPL23, ANXA5, PAFAH1B3, EIF5B, SPTBN1, AGR2, UQCRC2, PRDX1, PYGB, ATP5F1A, MYBBP1A, ABHD14B, RDX, HAS1, AK2, EPCAM, PPP2R2A, SCN2A, PDIA4, FH, SPR, ATP2B1, RANBP2, ARFIP1, UQCR10, PSMC6, ANXA3, SUCLA2, TARS1, NDUFA8, CSTB, HADHB, GPX4, RPL4, FUS, RTRAF, TPD52L2, GALK1, BLVRA, SDF2L1, GSS, BROX, MGST3, TMED9, ERP44, QARS1, GPX1, TXNDC5, ELOB, SEC31A, PHB1, FGB, RPL7, FUBP1, GAR1, TPT1, UBQLN1, COPZ1, NARS1, GLOD4, SF3B1, VPS35, ITGB4, BANF1, RPS5, HMGB2, NDUFV2, MAP4, IARS1, APEX1, S100A6, MYADM, TSG101, GMFB, EIF4H, TPM4, RPS20, CHCHD3, CTNNB1, SRM, SNRPD3, U2AF2, GRHPR, ACO1, ECM1, HSD17B10, TWF1, COL18A1, RCN2, CAP1, PPA2, RUVBL1, ACTN1, PSPC1, ALB, PGD, RUVBL2, CARM1, KHSRP, KNG1, CYB5B, MTHFD1L, CD9, ATP5ME, ARF6, LAMB2, VCL, TUBB2A, COX6B1, CNDP2, GLG1, ATP1A1, NHERF1, TAX1BP3, BAIAP2, DPM1, APRT, EIF2A, HYOU1, GNAI3, SF1, CAPZB, ANP32E, TUBB, KPNB1, MCCC1, MYL12B, AKR1A1, OTUB1, VCP, DPY30, CLIC4, SNRPF, LGALS1, LYPLA1, MRPL12, SEPTIN7, ENOPH1, EBP, MIF, GSTM1, SRSF3, NUCLEOLIN, SLC25A24, VDAC3, NSFL1C, CCT5, PRMT1, PURB, NSDHL, PLOD2, NDUFS1, OSTC, SUCLG1, LAMA5, THRAP3, RPS14, RPS16, SPTAN1, RPS27, IDH2, NID1, PPP4C, MTPN, PEBP1, COPG1, SRSF5, STOML2, PMPCB, FBLN1, TPR, ATP5PD, FGG, RARS1, SEC24A, SNRPA1, PRDX2, ATP1B1, PACSIN2, USP5, PDHA1, NDUFA13, ARPC4, LARS1, CAT, PCBP1, TINAGL1, RNH1, PFDN5, DCTN2, RTCB, ADH5, SPCS2, YBX3, YWHAZ, TMEM43, CYCS, HPRT1, SLC16A1, MCU, HNRNPA3, NUDC, YWHAE, DDX6, COPE, RPL17, AP3B1, THOP1, ETFB, GNB2, GARS1, LAMTOR1, AP2M1, ACTL6A, RSL1D1, AP1B1, SRSF6, AIFM1, TAGLN2, RBM25, FBL, CALU, GMPPB, CLTC, CP, CPSF1, ATP5MK, UGDH, PRPSAP2, STRAP, CCT2, CPSF6, CKAP4, PSMD14, NSF, PLXNB2, RPL15, PSMD11, SEC11A, HNRNPM, AARS1, COPB1, CAND1, COX7C, NDUFA10, PSMB5, SULT1C2, USO1, NDUFB3, LSM12, CFL1, CCT8, CHD4, SARS1, RPS13, SNRPD1, NAGA, CTSA, LSM3, HNRNPA0, OGDH, LRRC59, ST13, TBCA, HARS1, BCAP31, ACADVL, HSP90AB1, EZR, EPRS1, VARS1, RAB10, CTNND1, CBR3, PDCD5, FKBP3, SORBS2, EFTUD2, CLU, MLYCD, TMED7, EIF4G2, HNRNPU, HINT1, CNN3, PPIA, UBA1, S100A13, RPS15A, VASP, RPS4X, PDIA6, APOA1, COL4A1, EIF6, SRI, ITM2B, EEF1E1, POR, UBQLN2, PSMB3, PRDX3, SEC23B, HSPD1, KRT79, SRP72, MTAP, KIF5B, WDR77, RAB7A, BOLA1, PPID, LETM1, DPP3, TPD52, S100A1, KRTCAP2, COX7A2, WDR1, NPTN, H1-0, DNAJC10, EIF3K, API5, ACBD3, PSMD4, RER1, PSMD3, RPS6, ESYT1, ACTN4, RPL14, RPS3, DDX17, MLEC, UGP2, CCT4, HSPA9, RPL13A, IPO7, ERLIN2, HTATIP2, OLA1, SERBP1, ANXA11, RPS10, ATP5PO, ATIC, UFM1, UBE2I, CASP3, MCM2, PCCB, EIF3H, EEF2, PLEC, MACROH2A1, NDUFS8, SEPTIN9, TXNDC17, LRPPRC, PPP1CC, SDC4, BTF3, SF3B2, ECI1, IQGAP1, TSC22D1, HSPA5, HMGB3, ALDH9A1, DRAP1, ATP5F1D, ESYT2, SDHB, GFUS, HNRNPR, ACAT1, BAG6, MT-CYB, PRMT5, LXN, SRSF11, GSPT1, LUC7L2, CCT6A, NIBAN2, RPL3, KRT78, RPL28, S100A11, MATR3, NONO, S100A14, SLC25A4, AIMP2, PSMB7, IMMT, GPS1, S100A16, TMX1, PFN1, TMOD3, HNRNPL, LSM2, EHD1, TF, ERH, COXFA4, SLC25A5, HNRNPF, IDE, PAFAH1B1, TXNL1, LAMB1, ATP6V1G1, ERP29, NUP93, MDH2, PSMD13, NME1, GANAB, HNRNPUL2, RBP1, GSTP1, DNM1L, ATP2A2, LASP1, ATP6V1H, SFXN3, CLIC1, PLS3, LAMA1, RPL35A, CHMP4B, NCLN, VDAC2, NUMA1, FAF2, JUP, IDH3A, DDX39A, P4HA2, ADSL, VIL1, PSMB2, FLNA, AHNAK, MVP, HNRNPA1, LAMC1, KRT7, GLB1, RPS19, NT5C, RPS21, SNRNP70, STOM, AP3M1, DLST, KRT8, ARPC2, TCP1, DSTN, PTMS, NDUFS3, TALDO1, CAPZA1, DSG2, PGM1, U2AF1, ATP5MG, RCC1, HNRNPC, CTSZ, CAD, SARNP, HNRNPH1, PPP1CA, RPL34, EEF1G, TM9SF2, UBAP2L, S100A10, AHCY, MTCH2, SEC24C, RPL19, PGAM5, NAGK, EIF4G1, ACTR3, SLC25A11, KRT18, EFHD2, PSMA6, NPEPPS, CALR, PTGFRN, PPP1R7, BPNT1, ACADM, TRA2B, MCM3, RHOG, NCSTN, ATP5MF, PA2G4, UBE2M, ACADS, HIBADH, HNRNPA2B1, ADSS2, CNBP, PPL, CLTB, EPS8L2, ILF2, C3, SMARCA5, RTN4, VPS26A, RPLP1, KRT19, DEK, HSD17B12, NPM1, ATP5F1C, NUP155, MYG1, ANXA7, HNRNPAB, AP2B1, PSMD8, XPO1, GFPT1, CS, YWHAB, PYCR3, SSR3, ETHE1, MYDGF, ARF4, ASAH1, DBNL, SOD1, SMC1A, PC, BCAT2, CLINT1, EIF4A2, RPL21, CD2AP, ACADL, RANBP1, DDX21, PAICS, RALY, AP2A2, NUDT21, NAXE, MARS1, RPS28, SH3BGRL, SOD2, COPS4, RBBP4, MAOA, ARPC5, PFDN4, PSMC1, IDI1, ATP5F1B, DSP, PGAM1, LGALS3, LIMA1, FIP1L1, GOT1, NOMO1, PRDX6, PROM1, UQCRC1, PSMD1, PSMC3, MAPK3, GRPEL1, PRDX5, NAP1L1, PDCD10, PDCD4, MT-ATP8, PGAP1, METAP2, CSDE1, SHMT1, NIT1, MYO1C, RPL18, RPS2, EIF4B, HSP90AA1, FARSB, LGALS4, APEH, VDAC1, COL4A2, RAB32, MYH14, RPL13, CLTA, TRMT112, RBM39, CBX1, SKP1, IPO5, MYO6, LONP1, NDUFS2, SUB1, GLRX3, TLN1, PARK7, CBX3, PDCD6IP, GLRX5, SFXN1, COLGALT1, NUCB1, RPLP0, COX4I1, AIMP1, NOP58, CACYBP, ARL6IP5, H1-3, RALA, PABPC4, ITGB1, AK3, UQCRFS1, ATXN10, RPS23, TPP2, ANXA4, CTSB, SRRM1, ARPC3, STARD10, PDXK, CHP1, RPL35, NID2, SFPQ, HSD17B4, ALDH3A2, SERPINB5, PFDN6, EIF3B, SPARC, WARS1, SNX2, MAPRE1, ARHGAP1, KARS1, GORASP2, RAB18, SORD, PGP, ACP1, GMDS, DAZAP1, CCT7, TMED5, MAL2, RAD23B, DNPEP, GCLM, SNRNP40, IARS2, DYNC1H1, DDX1, DAD1, PSMB4, COTL1, ATP6V0D1, SERPINH1, MRI1, PSMA1, NEDD4, HSP90B1, RPS15, BCLAF1, RPL22, EIF3C, COX6C, RPL18A, CHMP2A, UGGT1, MAT2B, CAPN2, PSMD12, RPL26, RPL5, VAT1, GSR, DHRS1, TFRC, SYPL1, SLC30A7, HADHA, PDXDC1, PSMD6, GNPNAT1, CNOT1, SND1, ATOX1, HK1, PFAS, AKR7A2, PSMC5, RPL10A, CXADR, PSMA3, RAB6A, CSRP1, PSMA7, EIF2S2, RPS17, BZW1, HADH, DPYSL2, LUC7L, MTHFD1, SF3B3, SDHA, EIF3I, ACAD9, PRPF8, RPL10, YBX1, RRBP1, GNB1, DYNC1LI2, MRPS23, ECHS1, GLRX, FN1, TTLL12, EIF2S1, CSE1L, OXCT1, RIDA, SRRM2, KDM1A, SSR4, RPL37A, NPC2, NCKAP1, SQOR, GSTO1, BSG, CYB5R3, TMX3, EEF1D, ACOT13, GET3, GDI2, DNAJA3, NACA, RPL12, RPS25, SEC13, COPB2, RPL38, RACK1, MAT2A, HSPA4L, ACTR2, EEF1A1, PSMA5, NANS, TUBB4B, DCXR, VTN, LMNA, MYO1D, SNRPA, DHX15, PAFAH1B2, TOP2B, GMPS, SEPTIN2, EIF4A1, PGLS, STT3B, PRPF19, CDC42, RPL7A, PSMD5, RNPEP, SYNGR2, SRRT, DARS1, COX5A, F11R, TXNDC12, TKT, PGK1, DBI, ZNF207, PSAT1, RPL6, SLC25A3, APP, PLIN3, SSRP1, PRDX4, RPL27, ETFA, SEC61A1, RAB5C, ALDH18A1, ATP5PF, COX5B, PHB2, BTF3L4, SHMT2, CCT3, YWHAG, CRIP2, MTARC2, PTBP1, NAA50, RPL31, ARCN1, RPS8, CDH1, CPT2, TUFM, RPS9, MYOF, UPF1, SYNCRIP, RAB2A, NAP1L4, GSTM2, GSTA3, HSPH1, H1-5, SLC25A1, UBE2L3, TXNRD1, TMED4, EIF3A, DDB1, SH3BGRL3, FLNB, PHGDH, RPL27A, DCTN4, PTPA, GCN1, PGRMC1, EPS15L1, RPS26, RPN1, PNP, TRA2A, RPS12, CYB5A, LMNB1, MYO18A, ARHGDIA, NUP98, TM9SF3, HNRNPDL, PSMC2, ATP6V1A, SACM1L, NDUFV1, TXN, DDX39B, DDX5, RPSA, ADAM10, DNM2, GSTA4, LAP3, HCFC1, ESD, RCC2, LAD1, RDH11, RPL32, PREP, H1-4, PSMD2, HP1BP3, PDIA3, GDI1, RAB14, EIF3F, RPL30, EIF3D, MDH1, CORO1B, ENDOD1, NEK7, SEPTIN11, PEA15, HNRNPK, SRSF7, RNPS1, SNX3, PCK2, SNRPD2, EML4, ITPR3, GLO1, RPS27A, NUDT5, VIM, ADPGK, ARL1, HSPA8, GSN, MYEF2, AP1G1, CSNK2A1, ATP6V1B2, NAXD, LAMP1, CMPK1, GRN, SF3A1, STMN1, DNAJB11, HSPA4, C1QBP, SNU13, CDIPT, ANXA1, SNRNP200, ERGIC1, CORO1C, HMGA1, TJP1, ALYREF, CAPG, PRKCSH, NDUFA9, STIP1, PMM2, SLC3A2, KRT2, HMGB1, TCEA1, LMNB2, ITGA6, PPA1, CBR1, ITGA3, RPL8, GCLC, PRXL2A, CA2, PSME1, GLUD1, PLOD1, RPL23A, SSR1, ANXA2, MARCKS, SF3B4, GPD2, LMAN2, TUBA4A, PPIB, CAPZA2, DHX9, HPCAL1, PCBP2, TPM1, FASN, LDHA, CYFIP1, CLDN3, GOT2, PPP2CA, KRT76, NOP56, WDR5, FKBP4, ACLY, PFDN2, SRSF2, ANP32B, SET, UBE2N, PSMA4, IFI30, EEF1B2, CMAS, RBM14, EWSR1, EIF4E, CTNNA1, PSMD7, SEC23A, DYNC1I2, RPS3A, DLD, SERPINB6, MFGE8, RPLP2, ENO1, CANX, HSPG2, P4HB, DNAJA2, PSMB1, TJP2, FDPS, ARPC1B, PCNA, DLAT, DYNC1LI1, GNAI2, LY6E, XPNPEP1, OAT, CNPY2, FKBP1A, RPL24, M6PR, SNX12, PICALM, VWA1, KRT1, KRT10, ATP5PB, FGA, HDLBP, EPHX1, CD44, DDOST, IDH1, DDX42, SRP68, MOGS, ARPC5L, HDGF, RPS7, FAM120A, ACOT7, CISD1, ALDH2, MCM6, TARDBP, SRPRB, UBE2K, ANXA6, RPS11, PSAP, BASP1, EIF3L, CDC37, TMPO, TSN, SCPEP1, NME2, PGM2, PSMC4, RANGAP1, PDHB, COPA, PPM1G, MYH9, PABPC1, ETF1, TIMM13, IMPA1, PFKL, PRKAG1, MAPK1, GPI, MINDY1, RPN2, PKM, DMBT1, PPT1, YWHAH, MT-CO2, SUPT16H, SRSF1, CTTN, COPS7A, EIF3E, SUCLG2, TPI1, JPT2, CTSD, BAIAP2L1, AHSA1, PXDN, STT3A, HSPA1L, VAPA, CSNK2B, PSMB6, IDH3B, YWHAQ, USP14, EIF5A, ME1, PPP2R1A, UQCRB, BUB3, FERMT1, FLNC, ELAVL1, PCNP, OXSR1, ALCAM, SEC22B

Column: CAS-115-3622-s008.xlsx-Supplementary_table5-Table_S5_List_of_proteins_with_statistical_significance_between_KrasmuOR_and_Krasmu_p53muOR
Genes (365): PLS3, ATP1B1, ITGB1, MLYCD, AGR2, CP, FLNA, CAPG, KRT2, DNAJC10, CMAS, PLEC, PGM1, PGAM1, ITM2B, CISD1, COL4A2, MYO1D, PLOD1, ATXN10, LAMB2, GRHPR, DDB1, GNAI3, GRN, SEC23A, EIF2S2, ARPC5L, HPCAL1, AKR1B1, KNG1, EIF4G2, SLC16A1, NDUFA9, DSP, ECM1, GSPT1, SERPINH1, NAA50, ALDH2, VASP, GNB2, MAP4, SHMT1, OAT, CYFIP1, STT3B, EIF5B, COX7A2, SQOR, ALDH18A1, PGP, TXNRD1, FBLN1, ETHE1, NID2, MYO18A, PHGDH, NEDD4, RIDA, GSTP1, COX6C, GLRX, NDUFV2, RPL4, CD2AP, GCLC, BCAT2, CNBP, PLOD2, GMDS, VTN, GPI, TXNDC17, SLC25A10, MIF, PRDX3, HNRNPAB, CHP1, VDAC1, IDH1, PPP2CA, MTHFD1L, GFUS, COL4A1, EPHX1, GSTO1, YBX3, KRT7, TUBB2A, RPN2, ANXA1, PABPC1, HP1BP3, NID1, THOP1, RPL35, NT5C, IPO5, FIP1L1, OXSR1, POR, HK1, DAZAP1, ERP29, ANXA11, TRAP1, GSTM2, PKM, FH, FLNB, EIF4H, COX6B1, CKAP4, PRKAG1, PDCD4, ECI1, KRT19, NIT1, RPL28, CSTB, ERP44, HNRNPH1, SERPINB5, NSF, PPT1, PC, WARS1, S100A14, SPR, UBE2K, ENO1, SYPL1, MVP, S100A16, PAFAH1B1, BPNT1, HSPG2, DPM1, GFPT1, CTSB, OXCT1, RPN1, LDHA, LAMA1, EEF2, KRT78, EBP, DRAP1, BZW1, COX5B, FGB, CTSA, SPARC, COX4I1, GCLM, SDF2L1, PRXL2A, SACM1L, NDUFA13, HMGB1, KRT18, MFGE8, SHMT2, SFXN1, SORD, S100A1, SCN2A, RSL1D1, PREP, NDUFS2, CTNND1, CORO1C, GALK1, LAD1, LAMB1, GRPEL1, MYO6, STOM, GOT2, TINAGL1, PYGB, SOD1, KRT10, RCC2, TFRC, TPT1, CALU, BSG, VIL1, RALA, KRT1, LY6E, ARFIP1, ANXA4, CTSZ, PXDN, TPI1, COX7C, RPL27A, ACAT1, ITGA6, METAP2, DHRS1, MGST3, GNB1, SEPTIN11, ACBD3, FGA, IARS1, ETFB, FKBP4, ACAD9, RAB1B, LGALS4, MAOA, CPSF1, COTL1, KRT8, MYH14, NDUFV1, GPD2, EZR, FKBP1A, TMX3, S100A6, H1-0, TMED9, SORBS2, M6PR, YWHAG, PCCB, CMPK1, RPL15, COXFA4, ACAA2, STARD10, IDH2, PTGFRN, CNN3, NDUFS1, RPL18, AHCY, ITGB4, PMM2, PFKL, TMED5, USO1, PDXK, ACADS, LASP1, PDCD5, COX5A, RAB10, MT-CO2, SH3BGRL3, CAND1, MCU, PPP1CC, ALDH9A1, RPS27, VAT1, HMGA1, TCEA1, HSD17B10, MOV10, PGAP1, MRI1, TMED4, RPL23, PYCR2, RHOG, ITGA3, APOA1, IQGAP1, DCXR, C3, NAP1L4, MTAP, F13A1, RTN4, JUP, CYB5A, TSC22D1, ETFA, LGALS3, ATOX1, RPL5, SNRPD2, IFI30, KRT79, SYNGR2, DAD1, RBP1, EIF6, SDHB, ALCAM, CLTB, DDX21, CA2, ASAH1, PPA2, MAPK3, P4HA2, AARS1, SH3BGRL, VDAC2, CPT2, FGG, ENDOD1, ME1, LAMC1, CYCS, TUBB, ACADVL, PGK1, EIF5A, CBR3, LAMA5, ADSS2, SULT1C2, ANXA2, H1-3, PRDX1, ACADM, UBA2, CRIP2, BAIAP2L1, TKT, DLAT, CLU, ABHD14B, UBE2N, GPX1, DDOST, SNRNP70, MACROH2A1, CLDN3, GSTA4, GSTA3, ALB, CBR1, NAGK, MYEF2, SUCLG2, PDXDC1, CD81, TXN, DMBT1, BTF3, S100A11, NAGA, GLB1, ALDH3A2, AIFM1, SNRPF, TPM4, KRT76, HSPH1, PGD, RPL19, GSTM1, RPLP1, ADAM10, TF
